Paper: PMC3094239
Source: Rummagene, which extracts columns of genes from supplementary tables. Genes are given as human symbols even where the study used another organism, and not in the table's order.

Column: 1471-2105-12-92-S2.XLS-Sheet1-Unnamed_1
Caption: a spectrum of possible imbalanced regions across all chromosomes (see Additional file 1; Figure S**2**)  Additional file 2Additional tables. Excel spreadsheet file containing supplementary tables. External link to NCBI and Gene Card databases are provided for genes explored in the chromosome regions described in the text  Click here for file
Genes (155): SPRED2 CYP1A2 C2CD2L CBL SP4 PRR15 CENATAC GPNMB TRAPPC4 HOXA9 CEP68 AAK1 CPLX3 C1D CNRIP1 ATP5MG CD3E NRG4 HINFP HOXA7 PALS2 APLF TMPRSS4 PPP3R1 JAZF1 MDH1 IGF2BP3 EVX1 SCN4B PNO1 CIMAP1C FBXO22 CSPG4 RPS25 PEAK1 THY1 STK31 ARHGAP25 MEIS1 GFPT1 KLHL7 HOXA11 CYCS CIB2 LINGO1 IL10RA HOXA3 RPP25 IL6 TBC1D2B ACSBG1 COX5A SNUPN TMEM266 TSPAN3 BCL9L HYCC1 CREB5 SNX33 NPVF ACTR2 COMMD4 NPY NECTIN1 DDX6 ANTXR1 CPVL CD3D SKAP2 GKN2 IDH3A H2AX TRA2A SEMA7A CCDC126 CD3G OSBPL3 NHERF4 NEIL1 RAB1A TTC36 MPZL3 PTPN9 GKN1 TMEM25 HMG20A HOXA13 UBL7 PPCDC HOXA2 ETAA1 MAN2C1 MALSU1 KMT2A CSK LGALSL ARCN1 FOXR1 HOXA6 HNRNPA2B1 ABCG4 EDC3 TRIM29 GSDME ISL2 IFT46 SPMIP4 PRMT2IP SCAMP2 HOXA5 UBE2Q2 CBX3 SCN2B ANXA4 NUP42 MCAM IMP3 RCN2 VPS54 MPI SLC1A4 PLEK PHLDB1 ARID3B HIBADH CLK3 USP2 JAML TOMM7 HOXA1 SIN3A NFE2L3 FAM221A BMP10 CYP1A1 FAM219B PSTPIP1 SNX10 LMAN1L RNF26 UGP2 HYOU1 MPZL2 TAX1BP1 SERTAD2 UPK2 CXCR5 UBE4A PELI1 AFTPH NLRX1 CDCA7L DPAGT1 NFU1 ETFA

Column: 1471-2105-12-92-S2.XLS-Sheet1-Unnamed_3
Genes (155): CNRIP1 BMP10 PLEK NHERF4 UBL7 SNX33 AFTPH CIB2 CREB5 NLRX1 TOMM7 TMPRSS4 ETFA CSPG4 PPP3R1 HYOU1 BCL9L LINGO1 PRMT2IP PTPN9 RPP25 CYCS DPAGT1 FOXR1 HOXA5 NPY RAB1A SPMIP4 SLC1A4 HNRNPA2B1 DRC12 ANXA4 TRA2A CPLX3 AAK1 LMAN1L SKAP2 TBC1D2B SERTAD2 IDH3A ANTXR1 PPCDC RNF26 GPNMB PHLDB1 UBE4A CLK3 IL10RA SEMA7A CYP1A2 IL6 TRIM29 CPVL UGP2 JAZF1 HINFP EDC3 COX5A NFU1 SIN3A IFT46 TTC36 HOXA6 FAM219B CENATAC HMBS HOXA3 DDX6 PRR15 UPK2 PSTPIP1 NFE2L3 HOXA7 MPZL3 FAM221A HOXA9 THY1 SCN2B COMMD4 HIBADH HOXA1 CDCA7L PELI1 MALSU1 NRG4 NPVF CHN2 TSPAN3 CBX3 TAX1BP1 GFPT1 MAN2C1 CXCR5 GKN2 CD3D MDH1 SCAMP2 C1D STK31 ISL2 TMEM266 CYP1A1 VPS54 MPI ARCN1 ATP5MG H2AX KLHL7 OSBPL3 CEP68 SPRED2 PNO1 JAML SP4 IGF2BP3 HOXA11 HOXA10 ACTR2 USP2 ARHGAP25 CBL RCN2 ARID3B NECTIN1 NEIL1 CD3G NUP42 TRAPPC4 ETAA1 CSK C2CD2L MCAM CIMAP1C GKN1 SNX10 CD3E SNUPN HOXA13 IMP3 HYCC1 TMEM25 APLF MEIS1 ACSBG1 HOXA2 SCN4B HMG20A UBE2Q2 FBXO22 GSDME CCDC126 KMT2A MPZL2 ABCG4 EVX1
